Source: Rummagene, which extracts columns of genes from supplementary tables. Genes are given as human symbols even where the study used another organism, and not in the table's order.

Genes (90): PMEL, FXYD3, SAMHD1, WARS1, MET, MT-ATP6, IFI16, PDE10A, SGK3, FKBP5, KIRREL1, ST6GALNAC3, MLPH, PYGL, NRG3, CADPS2, GAS7, MAPK10, FBXL7, APBB2, PPARGC1A, NBPF11, NIBAN1, STOX2, TRPM1, MT-ND3, MYO1D, KCNJ13, MT-ND4, PRELID2, DIP2B, COL25A1, AKAP9, OTUD7B, LHFPL3, ANKRD30B, ATRNL1, RGS20, MT-ATP8, GAREM1, MT-ND5, PRKCA, CERS4, CDH1, IMMP2L, POLR2F, MYO10, SGSM2, ABCA5, MT-CO3, MT-CO2, BNC2, PLEKHA2, MT-CO1, RBMS3, MTSS1, EYA1, ST3GAL1, DAAM2, AKAP12, HIPK2, ITPR1, MT-ND4L, ECHDC2, FGD4, CCND3, GYG2, RUNX1, ARHGAP31, MT-ND1, LONP2, CPEB3, KCNQ5, ARID5B, TTN, NCAM1, SLC39A11, NAALADL2, MTHFD1L, SHTN1, MAP2, ABTB2, PARVB, CDH4, PDZD2, BCL2, MAPK4, PAG1, ELOVL2, SEPTIN9
Column: 401_2024_2719_MOESM2_ESM.xlsx-Supplementary_table_5-Unnamed_26

Genes (28): BAG3, FOS, JUN, ZFP36L1, HSPA1A, HSPH1, HSPA1B, EGR1, SOCS3, ZFP36, HSP90AB1, NFKBIZ, RGS2, CALU, HIF1A, HSPB1, FOSB, HSP90AA1, UBC, IER2, HSP90B1, NFKBIA, SLC2A3, ZFAND2A, DUSP1, HSPA6, DNAJB1, JUNB
Column: 401_2024_2719_MOESM2_ESM.xlsx-Supplementary_table_5-Unnamed_27

Genes (1150): ECHDC1, MRPL48, BNIP3, MRPS26, TTC19, MPC2, HARS2, CYP11A1, FXN, NDUFS6, OPA3, TIMM10, ACAA2, MRPS17, OMA1, NUDT13, TRMU, ARMS2, SIRT3, NDUFAF1, FDX2, AADAT, NRDC, POLG, HTATIP2, MUTYH, AGPAT5, RMDN1, FASTKD2, ACCS, MSRA, POLG2, FTH1, ALDH7A1, BLTP2, HIBCH, SLC16A7, DHRS7B, AGMAT, MRPL45, HMGCL, NDUFB6, PARL, SDHAF1, BCS1L, PXMP2, FAHD1, PET117, TOMM34, MRPS31, COMT, DNLZ, RARS1, MRPS6, MAOB, ADCK5, APOOL, AURKAIP1, COX20, GRPEL1, MICU2, DBI, TIMM8B, PRELID3B, LDHD, ACACA, PCBD2, GFER, MRM3, ATP5MG, ACSM2A, NIPSNAP1, GTPBP6, COX7B, NDUFA12, TIMM29, PDK1, ARF5, AIFM3, ACACB, LIAS, ATP5ME, DNAJC19, ACADM, ALDH4A1, PDK3, NTHL1, COX6B2, PARK7, SHMT2, HSDL1, COX6B1, ATPAF2, MPC1L, MTX2, BCL2L13, MRPL58, CCDC51, AIFM1, MTG1, COMTD1, COX10, BCL2L2, MRPS35, CYB5R2, AKAP10, TCHP, OPA1, METTL15, SETD9, MIX23, PGAM5, NDUFAF3, NIPSNAP2, DHRSX, PDK2, LAMC1, DDX28, COX8A, FASN, ALKBH7, MRPL28, ISCU, SLC25A38, NSUN3, WARS2, VDAC3, OGDH, PRXL2A, GTPBP3, LAP3, NDUFA7, PLGRKT, DNAJA3, COX4I1, MRM1, PI4KA, UQCRFS1, CCT7, IMMT, HADHA, SDR39U1, CBR4, MRS2, BAD, TMLHE, OCIAD2, TMEM65, SFXN4, PAICS, MCEE, DHODH, SLC25A47, FABP1, IVD, MRPL50, SCO2, RMDN3, ECHS1, PUS1, PEX11B, OAT, SLC30A9, LIPT2, ME1, MRPS16, KGD4, EFHD1, SELENOO, MCCC2, OXR1, MRPS28, MRPL44, FASTK, MRPS12, COX19, NDUFB3, APOO, FKBP8, SLC37A4, BAK1, ALDH3A2, HCCS, SARS2, NDUFV2, MRPL30, CCDC127, COX6C, GADD45GIP1, ACP6, TCIRG1, PTCD2, PTGES2, MIMS2, SLC25A14, MRPL49, DGLUCY, SFXN2, COXFA4L3, GDAP1, YME1L1, NDUFA3, NDUFAB1, TMEM143, CPOX, OSBPL1A, COQ8B, ELAC2, LYPLAL1, ACAA1, NDUFS8, QTRT1, CYP11B2, UQCRH, MMACHC, BNIP3L, SPTLC2, MPV17L, PRDX3, MRPL52, ME3, CYB5A, MLH1, GHITM, MT-CO2, PPM1K, LYRM7, AARS2, GLUD1, GLYAT, LDHAL6B, TOMM40, PC, BCL2, LYRM2, DARS2, FH, OBSCN, CDC25C, SCCPDH, CAT, MRPL54, COX7A1, PRDX5, FUNDC2, TIMM17A, MMUT, DMAC2L, CMC2, ETFDH, CPT2, COX7C, PMPCA, AASS, SPR, CPS1, MT-CO3, GLS2, MTG2, SLC25A22, ACADVL, UCP3, NT5C, DIABLO, DHX30, MPST, GK, KIF1B, TUFM, NDUFV1, PNPO, METTL8, NDUFS1, VWA8, ACSL6, NDUFA5, L2HGDH, ATP5MK, MFN2, IDH2, ATP5MF-PTCD1, CKMT1B, MRPL21, TIMM17B, COA8, PDHX, UQCR10, QDPR, ADCK1, NT5DC2, MTHFD1, GSR, LIPT1, MTFR1, KYAT3, WDR81, ECI2, MISO1, COQ10B, PDHA1, CBR3, ACSS1, ALKBH3, TKT, YARS2, TXN2, MRPS30, DHTKD1, AMT, PDK4, TOMM70, ATAD3A, TXNRD2, ALDH6A1, NDUFS3, ACSF2, MIMS1, NAXE, ABAT, OTC, SLC25A28, MRPL22, TOMM7, FASTKD1, GLDC, GSTK1, MRPL37, COX7A2L, NDUFS2, SUCLA2, TCAIM, MRPL9, MT-ND5, PDP1, CPT1A, TIMM10B, PCCA, ALDH2, FAHD2A, HIBADH, MRPS10, SUCLG2, HSD17B10, CHCHD4, SLC25A6, KRT5, NME6, DECR1, TOP1MT, NBR1, BOLA3, PREPL, ERAL1, HAO2, RNASEH1, TIMM21, TYSND1, MRPL4, TIMM9, COQ10A, NDUFB4, MTCP1, CHCHD2, NDUFC2, CHCHD1, CLPB, ACOT7, SAMM50, THEM4, MTO1, HEMK1, NDUFB1, DAP3, NDUFB2, SIRT4, MRPL47, ATP5PF, UCP1, SLC25A17, SFXN1, HMGCS2, PYURF, CYB5R3, NFU1, STAR, FIS1, COQ9, MRPL46, MTFMT, NIF3L1, HSCB, HSPB7, ACSL4, MRPL3, NDUFV3, MT-ATP6, SLC25A48, APEX2, ABCB6, SLC25A35, DMAC2, TOMM20, NUDT5, STX17, AGR2, HSD17B8, NAGS, ALAS2, GNG5, ALDH5A1, SLC25A31, SLC25A36, PRODH, RPUSD4, DHCR24, TMBIM4, PRDX2, GATD3, ACOT2, SERHL2, PARS2, PNPT1, HK1, MUL1, SHMT1, TACO1, RMND1, MCUB, C15orf61, PIF1, MRPS18C, SLC16A1, NT5DC3, ACOT13, MRPS27, SLC25A37, CA5A, CMC1, LRPPRC, DGUOK, COQ8A, TSFM, PSTK, MRPL20, PTCD3, MRPL14, COA5, SCO1, MALSU1, ETFRF1, PANK2, COX6A1, GTPBP10, PHB1, HEBP1, ACYP2, RECQL4, ATAD1, CA5B, PTRH2, TRIT1, RPS14, PHB2, MFN1, PRODH2, ATP5MC1, UQCC4, REXO2, SLC25A32, MMADHC, DCAKD, MRPL42, MRPL57, PPA2, TMEM126A, COA6, IMMP1L, C8orf82, POLRMT, NEU4, C6orf136, MT-ND2, CKMT1A, HTRA2, PGS1, PDF, GCDH, MTIF2, MTRF1, COX7A2, DEPP1, PDSS2, MRPL12, MTRES1, SLIRP, AMACR, SDHAF2, DNAJC30, LYRM9, DTYMK, AFG3L2, LYPLA1, CYCS, RARS2, TIMM44, PINK1, NDUFA11, SLC25A40, ACLY, ACAD11, TXNRD1, PAM16, NDUFB7, AK4, GRSF1, SDHA, CISD2, MCUR1, ISCA1, CYC1, CARS2, DBT, CRYZ, NUDT9, MRPL18, ACSL1, RPUSD3, NME4, MTIF3, UQCRQ, GSTO1, ACSM3, NDUFA9, HK2, SLC25A19, SDHD, DUT, ABHD11, AFG1L, NUCB2, SLC25A39, C5orf63, HSPE1, ACADSB, ALDH18A1, MGARP, FOXRED1, LONP2, FHIT, MRPS9, SLC25A53, ENDOG, FAM162A, GPX4, MRPL34, SLC25A23, SLC25A11, ABCB9, NOA1, DHRS4, ACAD8, MCU, POLDIP2, NDUFB8, NDUFAF7, BCKDK, NUDT2, DNM1L, CCDC90B, COX11, COQ2, DNAJC4, MTERF4, NUDT8, GPX1, NLRX1, RHOT2, GATB, SLC25A44, BCAT2, HADH, LACTB2, OXNAD1, LETM2, HADHB, ECHDC2, ATP5PO, NDUFS7, HAGH, SPATA19, CS, NDUFA13, SLC25A29, CHCHD3, COA1, PISD, MRPS23, GLRX5, MTHFD2L, IDH3B, UQCRC1, MRPL36, MECR, MIPEP, CRY1, TEFM, IDI1, TRMT10C, METTL17, SDHAF4, ATP5F1D, SLC25A41, MT-CO1, BCKDHB, MCAT, FKBP10, PMPCB, TSTD3P, BAX, PDPR, MRPL15, MAVS, RTN4IP1, ATAD3B, ACOX3, FAM185A, MTERF1, PRORP, MARS2, NMNAT3, PTGR3, COQ7, MRPL11, ABCA9, FUNDC1, IDH3G, SLC25A33, IBA57, ATP5F1C, TOP3A, TRMT1, CHPT1, TUBB3, IDH3A, GRHPR, ARG2, ABCA13, ABCD1, RHOT1, CMC4, AK3, HMBS, ABCB7, ISOC2, PTRH1, RPL35A, SLC16A11, GUK1, ACAD9, HINT2, PDHA2, SDHB, SLC25A24, PDHB, DMGDH, NDUFS4, MGST1, VARS2, TDRKH, ECH1, SLC25A20, ARL2, TOMM6, MTFR1L, DDAH1, ATP5MJ, ATP10D, PTPN4, NNT, COXFA4, TFB1M, MRPL23, CRAT, HIGD1A, PRELID2, ATP5MC2, MRPS14, HSD17B4, PYCR2, SLC25A25, TRIAP1, ABCB8, DLST, PTS, ASAH2, TMEM126B, COX14, PDP2, COQ3, ACSM1, GCAT, PITRM1, TRNT1, ALDH1B1, NIPSNAP3A, COX6A2, SMDT1, SUGCT, MRPS18B, CEP89, SARDH, ME2, SOD2, MRPL2, HINT1, SDHC, SIRT5, ABCD3, MRRF, COQ5, NAXD, TRUB2, NDUFS5, MPV17, NDUFB11, RPIA, TARS2, ACADL, MRPS34, SPG7, NDUFAF5, RSAD1, PRELID1, MCCC1, MRPL32, SSBP1, GFM1, HSDL2, CYP27A1, NDUFA2, P4HB, PRELID3A, CLPX, DHRS1, FASTKD4, SLC25A45, ISCA2, HSPA9, TFAM, PUSL1, SURF1, THG1L, ACAT1, MRPL55, ABCD2, ABCF2, BCL2L1, SLC25A13, D2HGDH, AKR7A2, COX5B, GPT2, NLN, CYP27B1, TRMT2B, SECISBP2, MRPS21, ALKBH1, KMO, CPT1B, MRPL53, THNSL1, IDH1, KARS1, STOML2, PLPBP, OGDHL, OSGEPL1, OCIAD1, EARS2, ALDH9A1, ABCB10, SLC25A51, ATXN2, MMAB, RAB5IF, SLC22A4, FLAD1, MICOS10, FECH, EMC2, SYNJ2BP, MT-ND1, DCXR, FASTKD5, DLD, TIMCC, COX8C, COA3, NT5M, PCK2, MGME1, MDH2, MAOA, NDUFA10, UQCRC2, RPL10A, AKR1B10, CASP8, MRPL38, RPS15A, GLYCTK, MRPS24, CHCHD5, MTERF3, UQCC1, UCP2, C1QBP, TMEM186, PPTC7, LETMD1, NDUFA6, SDSL, PYCR1, GATC, UQCRB, MTX1, MTHFD1L, ATP5PB, PNPLA8, MTRF1L, CYP24A1, MPV17L2, NDUFA1, MTHFD2, MRPL39, TIMM50, SLC25A12, MRPS7, FPGS, CMPK2, LONP1, COX5A, MRPL27, CPT1C, HINT3, BOLA1, FBXL4, ATP5IF1, PTPMT1, CHCHD7, OXA1L, OGG1, DUSP26, PDSS1, COA7, ABHD10, MT-CYB, SLC25A30, UNG, ALAS1, SNAP29, GAPDH, ACSS3, C15orf40, MSRB2, COX18, TRMT61B, SLC25A5, IFI27, MT-ND3, ATP5F1E, MGST3, SDHAF3, STOML1, MTRFR, GCSH, GOLPH3, NME3, SLC25A1, TIMM8A, NUDT19, RDH13, ARMC10, SUOX, MFF, RPL34, ECI1, SLC25A4, XPNPEP3, HDHD3, HSPD1, METAP1D, ATP5MF, MRPL51, SUPV3L1, TIMM13, ACO2, AHCYL1, MRM2, RBFA, ACAD10, SLC25A3, ETFA, RFK, TMEM205, ECHDC3, NDUFB10, LYRM4, FDX1, LARS2, GPI, NDUFB9, NFS1, MICU1, IMMP2L, QRSL1, MLYCD, SPATA20, MPC1, CHCHD6, ADHFE1, ATIC, RAB32, HDHD5, ATP23, TMEM11, AGXT, UQCC2, NIT2, GUF1, CLIC4, MRPL35, SLC25A18, LYRM1, CYB5B, DMPK, ACSF3, NDUFC1, ACSM5, SOD1, HIGD2A, SLC25A16, ETFB, RCC1L, RAB11FIP5, COASY, MT-ND6, AGXT2, OXCT1, RAB24, ATP5MC3, DUS2, TOMM40L, MRPL10, TRAP1, ALDH1L2, ATP5F1A, RDH14, PRDX4, ACO1, SCP2, MRPS5, COX17, YBEY, TMEM177, SLC30A6, CISD3, CLYBL, OXLD1, AKAP1, DNAJC11, TARS1, C2orf69, GSTZ1, NSUN4, CROT, NARS2, GATM, PHYH, MTERF2, MTHFS, CISD1, NDUFB5, STARD7, TST, NDUFAF6, MRPS2, MICOS13, DNAJC28, MRPL40, NDUFAF2, MTCH2, GLS, TFB2M, AK2, MRPS15, COX4I2, TMEM70, TK2, MRPS25, ANGEL2, TIMM22, PPOX, MT-ND4, SND1, GPD2, SLC25A43, GOT2, ACOX1, PXMP4, ECSIT, TAMM41, BLOC1S1, NUBPL, TMEM14C, SLC25A15, MT-ATP8, BPHL, MRPS33, ATPAF1, PET100, FASTKD3, BCKDHA, ETHE1, MRPL16, SPRYD4, PKLR, NDUFAF8, MTPAP, CKMT2, TPI1, TIMMDC1, FTMT, GFM2, SLC25A27, TOMM22, EPHX2, EEFSEC, CLPP, EHHADH, NIPSNAP3B, MCRIP2, PICK1, LDHB, BID, TOMM5, AIFM2, PTCD1, MRPS22, FARS2, SLC25A21, SLC25A42, LETM1, ATP5F1B, DLAT, BDH1, MRPL24, CHCHD10, PPWD1, COQ6, ROMO1, RPS18, OXSM, VDAC2, SLC25A46, FDXR, SLC25A34, COX15, AUH, NGRN, TSPO, PACSIN2, MT-ND4L, PMAIP1, MRPS11, SLC25A10, MSRB3, SUCLG1, EXOG, MRPL13, METTL5, ALDH1L1, MACROD1, MRPL1, GPAM, MRPL17, PPIF, MRPL43, STOM, PDE12, NCOA4, UQCR11, AGK, MIEF1, FDPS, ATP5PD, PRSS35, MOCS1, NDUFA8, PABPC5, COA4, GRPEL2, VDAC1, IDE, NUDT6, GLOD4, GLRX2, LACTB, ACADS, SFXN5, PSMA6, TSTD1, MRPL19, PCCB, RDH11, RAB35, NDUFAF4, SQOR, RIDA, PRDX6, IARS2, HOGA1, MRPS18A, SFXN3, MTFP1, SERAC1, DELE1, MRPL33, CRLS1, MDH1, TXNDC12, MYG1, ADCK2, MTCH1, TRMT11, NCEH1, DNAJC15, ACOT9, CHDH, NADK2, DNA2, COX16, SLC25A26, MRPL41, NIT1, RCN2, COQ4, PAK5, TIMM23
Column: 401_2024_2719_MOESM2_ESM.xlsx-Supplementary_table_5-Unnamed_28

Genes (25): CCL18, HSPA1B, ATF3, DUSP1, TXNIP, CCL3L1, NFKBIZ, JUND, NFKBID, CCL3L3, KLF2, CCL3, IER5, RGS1, EGR1, CCL4, FOS, JUN, ZFP36, HSP90AA1, GEM, CCL4L2, HSPA1A, JUNB, RHOB
Column: 401_2024_2719_MOESM2_ESM.xlsx-Supplementary_table_5-Unnamed_29

Genes (209): KLF4, SERTAD1, CHD7, TRIB1, ZFP36, UBB, MAFK, GADD45B, BAMBI, RUNX1, MAFB, CCL3, ETV3, EIF4A1, RILPL2, PTP4A1, JUND, ERRFI1, HSP90AA1, RLIM, CITED2, NR4A2, HSPA5, SLC25A20, SPAG9, CSTB, NR4A3, CKS2, ODC1, SLC3A2, MXD1, KLF2, CCL3L3, SUB1, IMPACT, CEBPB, ETS2, OSER1, TGIF1, SRSF2, HSP90AB1, TRA2A, TSC22D2, SAMSN1, BHLHE40, CCL1, GEM, TIPARP, ADRB2, SLC15A3, RHOB, PMAIP1, BTG2, KLF10, RAB7B, PVR, HSPA1B, MAT2A, TNF, TRA2B, CGGBP1, HERPUD1, LYSET, PRDX6, FOS, DDX3X, EIF1, CCRL2, TUBB6, PIM3, NFKBIA, PNRC1, NLRP3, HCAR3, ETF1, TLR2, GTF2B, CCL4, EGR2, TAF7, CCL3L1, TUBA1C, RGS2, CD86, BRD2, ING2, NDEL1, BCL2A1, DUSP5, MARCKSL1, NFE2L2, HEXIM1, HCAR2, ATF4, STK17B, CCL18, CD14, PLIN2, GADD45G, PLK3, H3-3B, CD69, ARF4, FTL, PLEK, BCL2L11, LITAF, DDIT3, SLC25A33, BTG1, GOT1, RAB20, SMAD7, NFKBID, DDX5, DLX4, TSC22D3, PIM1, MAFF, HMOX1, SPTY2D1, IL1B, EGR1, CREM, ARID5A, ARRDC3, UBALD2, TNIP3, SLC38A2, PLAUR, FOSB, NR4A1, SRGN, COQ10B, KDM6B, MCL1, DUSP2, VPS37B, ACTG1, GPR171, IER2, TMED5, TOB1, WSB1, CLIC4, DUSP1, CCNL1, CYTIP, HILPDA, RASGEF1B, SRSF5, CDKN1A, JUNB, TNFAIP3, LMNB1, SKIL, CCL4L2, FOSL2, NFKBIZ, OSM, HSPA8, CCL7, PER1, HSPA1A, SIAH2, CSRNP1, ZFP36L2, P2RY10, PHLDA1, ZNF622, IER3, ZC3H12A, PLK2, H3-5, CLK1, RRAD, SOCS3, SPP1, SDC4, ZFP36L1, PPP1R15A, GLA, C5AR1, KCTD12, EMD, IFRD1, METRNL, STAT3, SQSTM1, REL, GCH1, NFIL3, JUN, UBE2S, MT1G, RGS1, PDE4B, HIVEP2, IER5, CHKA, CD83, ZFAND5, TOB2, ATF3, SDE2, JMJD1C, LAIR2, UBC, KLF6
Column: 401_2024_2719_MOESM2_ESM.xlsx-Supplementary_table_5-Unnamed_30

Genes (129): SERPINE1, H3-3B, BTG2, BAG3, IER2, GCC1, HSP90AA1, HSP90AB1, ID3, ZFP36L2, SRSF5, NFKBIA, NFKBIZ, MYD88, MYC, TNFAIP6, MAFK, CSRNP1, DDX5, CEBPG, MYADM, PXDC1, DDX3X, SAT1, ITPKC, SRF, SDC4, RAP1B, ZYX, HSPH1, ARID5A, JUN, IER3, TUBB4B, NPPC, RHOB, SLC38A2, ZFAND5, TNFAIP3, LITAF, HSPA1B, HSPE1, FOS, HSPA8, PCF11, DES, TPM3, NR4A1, JUND, SQSTM1, TRIB1, KLF4, PHLDA1, RASSF1, HSPB1, EIF1, RHOH, KLF2, FOSL2, H3-5, ERF, TAGLN2, TRA2B, MAFF, PDE4B, MIDN, ERRFI1, USP2, OSGIN1, HIPK3, TUBB6, SOCS3, GADD45G, NOP58, PNP, CCNL1, EGR1, ZC3H12A, EGR2, SKIL, MT1G, FOSB, ZFP36, PPP1R15A, GEM, KLF9, TIPARP, PER1, IL6, SBNO2, UBC, KLF6, JUNB, BHLHE40, CEBPB, STAT3, BTG1, HSPA5, PPP1CC, ACTG1, IRF1, SRSF7, ATF3, DCN, DUSP8, IER5, RIPK1, IRF8, IDI1, NCOA7, ATF4, GADD45A, TPPP3, KCNE4, WAC, TRA2A, HSPA1A, MCL1, PNRC1, ODC1, SLC41A1, NCKAP5L, BRD2, ZFP36L1, SLC10A6, ANKRD1, DUSP1, IFRD1, CEBPD
Column: 401_2024_2719_MOESM2_ESM.xlsx-Supplementary_table_5-Unnamed_31

Genes (58): JUND, ZFP36, EGR1, HSP90AB1, CLDN10, FOSB, FXYD6-FXYD2, MT1G, ZFP36L2, H3-3B, NR4A1, MDH1, PNRC1, JUN, BTG1, FOS, HSPA1A, MRPS6, CLDN4, RHOB, FUS, DDX5, VPS37B, BTG2, RBM3, H3-5, PPP1R15A, FXYD2, JUNB, KLF6, KLF2, CLU, CHKA, B2M, DUSP1, IGFBP7, EEF1A1, NDUFC2, GADD45G, NDUFC2-KCTD14, S100G, IER3, CD28, UQCRB, SRGN, ESM1, HSP90AA1, PIM1, HSPB1, SLC25A5, CKB, HSPA1B, ACTG1, IER2, HSPA8, NFKBIA, UBC, ELF3
Column: 401_2024_2719_MOESM2_ESM.xlsx-Supplementary_table_5-Unnamed_32

Genes (12): APLNR, HEPACAM, CHI3L1, MLC1, PMP2, MAOB, GFAP, AQP4, SLC1A2, SLC39A12, COL21A1, ANOS1
Column: 401_2024_2719_MOESM2_ESM.xlsx-Supplementary_table_5-Unnamed_33

Genes (7): CX3CR1, OLR1, GLDN, TMEM119, SIGLEC8, ANOS1, SIGLEC10
Column: 401_2024_2719_MOESM2_ESM.xlsx-Supplementary_table_5-Unnamed_34

Genes (1429): PARD3B, DENND2A, GAREM1, ANO6, MAP3K13, PAQR3, FIGN, GFAP, MAGI1, PHYHIPL, CLCF1, ANGPT1, MXI1, PXDN, RNF19A, GINS3, VCL, FAM120C, LONRF2, AHCYL2, TENT5A, CLIP1, RGR, SYT17, SYTL4, ENTREP1, RPS6KA2, FAM181B, BAG3, CCDC9B, PFKFB3, TRPM3, RFTN2, OAF, CCDC170, FGFR2, PKIA, ASAP2, WIPF2, MLC1, ADCY2, CC2D2B, LCNL1, TDRP, GBP1, CNTNAP3B, OSGIN2, ANGPTL4, BCAN, PER3, ITGB8, FER, BMPR1B, DKK3, ZNF532, GSE1, TUBA1A, MBOAT2, CARMIL1, SLC39A11, APC2, CD81, MICALL2, NALF1, TRDMT1, CNTN1, WBP2, SCRN1, SDC2, CRB2, SESN3, RNF215, SMC5, GABRA2, KCND3, GPT2, SEMA6A, CNTNAP1, EMP1, CACNA1C, COL8A1, ZDHHC2, GAN, SATB2, KIAA1671, CLEC16A, SOX2, MAPRE2, GRIK5, SDC4, SHISA6, RHOBTB2, ATP1A2, AMZ1, SNAP91, SRGAP1, SNX7, SLC13A3, CX3CL1, CNIH3, PLAAT3, QKI, TOM1L2, TPCN1, THBS3, RING1, IGSF10, HMGCS1, LIX1, BMPR1A, CFAP70, AOPEP, GASK1A, AKAP12, FANK1, PLOD2, DTNA, PER1, PRKCA, ADHFE1, HSPB1, PAPLN, JAM2, PRKD1, SPARCL1, SYCP2, DBI, CTNND1, KCNJ10, PURG, DIP2C, EGF, CSRNP1, TNS1, AK3, LRP5, KLF7, ABCC9, MAP4, KNDC1, FARP1, MAP1B, TUBB2A, PHYHD1, FGD6, SLC1A2, TTC7B, PRXL2A, SPP1, PLXNB2, CMYA5, GPR39, AASS, SOX9, ITPKB, UPP2, OGFRL1, PPP2CB, CST3, CCDC136, PDE1C, CYSTM1, LRAT, TEAD1, INTU, L3HYPDH, BAZ2B, NEB, NRG3, SIRPA, IGF1R, HSD17B12, SLC60A2, TLN2, MKRN3, AGBL4, NAV2, ZFHX2, CNN3, FOSL2, HFM1, ENDOD1, C1S, USP40, GYG2, GARIN1A, ATP1B2, ANKRD6, KAZN, MOK, TBC1D19, CSRNP3, SCRG1, KCNN3, GADD45A, PDE4DIP, AASDH, SYNM, SOX13, PFKP, SLC16A9, ARHGAP42, NCKAP1, YBX3, BOC, MTHFD1L, EML6, SNX21, RORB, BAIAP3, DTX1, IER2, PFKFB2, OLFM2, TRIM9, FAT3, DCLK1, RUFY3, TEX9, ELP4, GEM, UNC79, C3, PSD2, GALNT16, SASH1, CDH2, GJA1, GNA14, LRRC9, CD151, KREMEN1, ADGRA3, SLC43A2, NCAM2, PLEC, SCG3, CDKL3, MYO5C, PPP1R42, ULK4, DLC1, STK38L, FABP7, FGF1, NMNAT3, DYNC2I1, NCAM1, NES, DPYSL2, CRYAB, GCLM, DRC4, ACOT11, AGPAT5, TPM1, RAI14, NEK11, SLC16A1, GUCY1A1, COL28A1, COL4A5, PRR5, SSPN, METTL15, RDX, HES1, HOMER1, CEP112, ZNF717, ITGA7, GALNT18, C12orf56, PRDX6, ITGA6, FGD4, ARHGAP5, HEG1, ZNF827, LRRIQ1, FAM171A1, LRRC4B, SPARC, LRRC1, RAVER2, RIN2, HSPB8, SUGCT, MEIS2, SERGEF, NME5, NEIL1, RADIL, GRAMD2A, GIPC1, CYP2J2, PLEKHB1, RGL3, ZSCAN5A, BCL9, HEPN1, BICD1, LRP10, PDLIM7, CADM1, AIG1, GLIPR1L1, TPST1, GPC1, SERPINA3, FERMT2, PAX6, ITGB1, SAT2, DPYSL3, DNAH7, SLC25A27, ASTN2, ZNF462, TNC, SYNE1, MAN1C1, SFXN5, LPP, SPTAN1, LMNA, PHKG1, FNBP1L, DZIP3, ZSWIM6, RAB6B, CACHD1, AHI1, ARHGEF26, EPB41L5, WDR49, TSPAN7, MAGI3, NWD1, FSIP1, SERPING1, ATP9A, ENKUR, TMEM67, EFNA5, GALNT17, PRRX1, ATP2B4, SHROOM3, SLC44A3, PDZRN3, SPATA6, TMEM163, LRP4, FAM167A, SEC11C, PDK3, PHKA1, PEBP1, PYGO1, DENND2B, JUN, FABP5, ZNF608, PPP2R3A, ZNRF3, CD63, MFAP3L, DNAI4, AHCYL1, ASTN1, CLYBL, SNTA1, ACP6, UBTD1, CYB5B, DRC11, MTCL3, TFE3, DUSP1, HHATL, PHLPP1, PLEKHA7, SGCD, PRDM5, NRBP2, PWWP3A, B4GALNT4, PADI2, DEAF1, CFAP54, NDEL1, LRIG1, ADRA1A, ESRRG, MAMDC2, KIF21A, TULP3, GLI2, ST6GALNAC5, NAV1, ID4, EFNB2, SPECC1, LGI4, SLC35D4, TMEM150C, NRP2, WASF3, BAALC, PTN, C1RL, GBP2, TP53BP2, RHOB, CD2AP, PLSCR1, ACSS1, NINL, KANK1, NMD3, DNAH14, EHBP1, DDAH1, HDDC2, GRIK4, ALDH1A1, NPAS3, SHISA5, RGMA, PCSK5, VWA3A, ZMAT3, LCAT, LHFPL6, SHISA9, IFI44L, ELOVL2, DCLK2, MSRA, NEXN, PC, GABRB1, FAT1, IGSF11, DNAAF4, RFX3, WWC1, ECE2, NFIX, CSRP1, PITPNC1, ABCC3, TET1, GSN, FEZ1, TNFSF14, NEO1, SLC35G2, FAS, BMP7, ARHGEF40, MFHAS1, RHOJ, CCS, WWOX, LRRN3, TMEM178B, HEATR5A, CRIM1, KIF1B, PDLIM3, FADS2, TIPARP, HGF, CADPS, BHLHE40, MSMO1, CFAP47, GATD1, FAM131A, MPZL1, ADGRV1, LTBP1, SLC39A12, ADCYAP1R1, SORBS1, IMMP2L, ARRDC4, NACC2, GRAMD2B, NCAN, PPIL6, CPNE8, C2CD2, EYA1, PRKAA2, AFDN, SCD5, CFAP91, DOCK7, MAOB, ETFDH, NRP1, ARMC3, ACSBG1, DHRS3, NSMF, DNAH6, MYEF2, CDHR3, CCN1, CPSF4, WLS, QTRT1, MYLK, AGT, RANBP3L, ZMIZ1, CYP4F11, FADS3, PTTG1IP, PTPN21, SEC14L1, DHCR24, SPSB1, TBL1X, DNAAF9, PSD3, ARHGAP32, GPLD1, KIF1A, MED12L, CNOT12, DLG5, HSD17B14, FBXO32, CHST3, PREX2, FEM1C, NQO1, PCGF5, S100A6, CATSPERE, ICAM1, CHST10, GNAO1, CHPT1, SPOCD1, BBOX1, FAM107A, SORBS3, CD109, EGFR, FBXO16, MAP3K5, LYVE1, LYRM2, TENM2, ZBTB21, PPP1R9A, DNAH5, SPRED2, PTCHD1, SGIP1, ZFP36L1, DIXDC1, MEIS1, GLIS3, HRH1, TMT1A, EMID1, IGFBP7, ZDHHC15, CFAP46, SPIRE1, SPAG1, SSBP2, TRPS1, RBFOX2, ARMC2, HHIPL1, TJP1, SYBU, DENND5A, LRRC3B, RAPGEF3, MGAT4C, SHC4, ECE1, ADAMTS9, GRIP1, CRISPLD1, BCL6, SERPINB6, DYNC2LI1, LTBP3, NPHP1, ADGRL3, DOCK1, STPG2, PLK3, EYA2, PLEKHA4, NKAIN4, PAMR1, WNK2, BCL2L14, SLC19A2, C8orf34, ALDH2, SOD2, TMEM232, MROH7, ADCY8, EFR3B, HECTD2, ZBTB7C, DPP10, EEF2K, ARSJ, CACNB2, NUMB, PMP2, SCN8A, PBX1, VGLL4, EMX2, ITGB4, STK40, KCTD15, RAB34, KDM3A, PSMG4, VWA3B, ZFP36, PON2, EPS8L2, BHLHE41, DCDC1, ZNF345, CDC42EP4, PTGDS, CDH4, TIMP3, ELL2, AK4, NHS, DRC1, NLGN2, CAPS, COL27A1, PLA2G6, LSAMP, SERPINI2, DAG1, EPHX1, SNX32, ARNT2, ZFYVE28, DAB2IP, IFITM3, SPTBN1, NXN, GLRX, RHPN1, FRMPD2, ERBB2, USH1C, RASL12, SLC1A3, CNKSR3, DCAKD, GLUL, RHPN2, AMOT, TRIO, SLC25A26, HK1, PKNOX2, RCAN1, HS2ST1, DZIP1, GALNT10, ZNF423, UGGT2, SOBP, ZNF518A, RAD9A, AHDC1, CHST9, SPEG, ZNF521, STX12, MKLN1, RFX4, SPRED3, ASPH, SLC15A2, PEA15, BRINP3, TNNI3K, ITPR2, ATP13A4, ALMS1, GOLIM4, SLC4A4, UAP1, LGALS3, ALDH4A1, DNER, LRP1B, TRPC1, SCGB2B2, FAM171B, ERI3, MSI2, EFEMP1, STON2, DPY19L1, MYH14, PSAT1, SPRY2, DAAM2, PRTFDC1, WBP2NL, SYT11, ZFHX4, MTSS2, HMGCR, ARHGAP29, CTXND1, FHIT, FZD3, ITM2C, SCML1, NOL4, NPTN, CC2D2A, CTNNA2, ZNF19, AZIN1, NUP210L, ELN, GABBR1, SLC39A14, NKAIN3, CGNL1, B3GLCT, ACSL6, PRKG1, SORCS2, HMBOX1, OPHN1, PFDN1, ADAM23, RNF180, SLC3A2, MYO10, SHOC1, TMEM47, ALDH7A1, MMD2, RNF182, SQSTM1, RASSF8, MTURN, MAPT, RHOC, ADORA1, NEBL, HOPX, ERBIN, CDH11, BRINP1, STRIP2, ALK, DOK5, NPAS2, RORA, ITGA3, B4GALT5, ARHGEF4, FBXL13, NAV3, AKAP6, TENM4, GADD45B, GPRC5B, ASB3, TLCD4, DDR1, ACO2, KIAA0408, EPB41L1, ACO1, CNTNAP3, LRP1, SLC20A2, PARVA, SLC24A4, PRSS51, ADGRG1, PHACTR3, S100A10, PAXBP1, HACD3, RUBCNL, LMOD1, TTLL3, TMEM205, HIF3A, APC, CTTN, PARD3, FRMPD3, C1orf198, TCEA3, PRKN, GORASP1, APOL2, RGS20, MAFF, TPP1, PDE4B, USP53, MEGF10, LRRC8A, ITSN1, COLGALT2, ALDH1L1, BAIAP2, CBR4, EOGT, TMEM132A, CHN1, ANKRD52, GPM6A, UBR5, STK33, MAPK4, YAP1, FBXL7, FKBP10, GMPR, EEA1, ST3GAL5, ANOS1, ZNF98, SIK2, IFFO2, SPART, NFIB, PHF21B, WNK3, ARMH4, DAAM1, FAM168A, NFASC, CUBN, CTNS, CPEB1, ARHGEF10L, IFIT3, CCDC30, NIM1K, BMPR2, ZSWIM5, TMC1, ZC2HC1A, BBS5, CHDH, RFX2, CABCOCO1, ID1, MIDN, ZBTB20, REPS1, SOX5, MACROD2, RGS22, DMGDH, FMN2, FOS, PTPN9, S100B, SLC27A1, IDI1, NDRG2, SLC18B1, MT1E, ROCK2, CYP51A1, NTNG1, ASPNAT, GATM, TAFA5, MYCBP, THBS1, SCARA3, MEP1B, TEX2, TRAF3IP2, RIGI, SEMA3A, CFI, EGR1, TTYH1, TTC23, PLEKHA5, TNIK, NTM, RNF43, TMEM132E, NEK6, RHBDL2, MYO9A, SEPTIN11, GPD2, IL33, ARHGAP31, UNC5B, IQCE, NRG2, ABCA3, MYH10, OSBPL6, NLGN4Y, BDH2, PLCE1, EFHC2, PLEKHA6, CA8, CDH20, FGF2, ADAM12, PMEPA1, ACADVL, ZNF248, A2ML1, MYO6, SLC7A11, ACTN1, RGL1, RGS12, ANKRD45, PCDH9, FAM169A, NBPF14, CRB1, IL1RAP, FAM184A, TKT, CYP46A1, CECR2, SNCAIP, BCO1, HEPACAM, TMTC1, TCF4, PPARGC1A, SMAD1, HAP1, WARS1, MT3, GJA9, BCAR3, COL21A1, CAB39L, HNF4G, ELOVL5, GASK1B, MYO1E, STK3, SLC25A18, VSIG10, ANKDD1A, RGN, DPH6, PALLD, FBXL2, ME3, NAMPT, MACF1, EPCIP, EVA1C, DAPK3, ARHGEF12, GRAMD1C, AGL, SEMA4B, ECI2, AGFG2, ANXA1, PER2, RYR3, SLC14A1, TXNRD1, SCN1A, ABLIM1, KCNE4, IRAG1, RAMP1, TPD52L1, TTLL9, PRSS23, CHL1, LHX2, RNF150, RASD1, MRTFB, SYCP3, HKDC1, ZNF334, MT2A, AQP4, SAMD4A, LIMCH1, NAALADL2, TSC22D1, VWCE, NUMBL, LIFR, SERPINE2, TMPRSS5, ANTXR1, SEC14L2, VAV2, SYT14, BTBD19, SEMA6D, ARHGAP39, DST, TTLL4, EPHB1, RIMS1, CRACD, CTNND2, TMEM164, GPC5, FHOD3, CD276, DGKD, CPEB2, TCTN1, GNA12, CTIF, C1R, UPRT, GPM6B, COLEC12, JUNB, TOGARAM2, GALNT15, NFAT5, PLXNB1, VIM, NUDT4, SEMA3B, GRID1, BCKDHB, CACNB4, CAPS2, FRS2, LEKR1, PRNP, ARHGEF10, GFPT2, IQCH, SNED1, SLC25A43, IFT43, COL23A1, CCDC191, COL5A3, HOGA1, HEPH, RALGDS, CHI3L1, ZHX3, CSTPP1, LAMB2, DOCK4, PLEKHG1, PROS1, EGLN3, SPACA6, CADM4, FAM135B, HTRA1, UBE2H, TP53BP1, DPF3, PPP2R2B, GPC4, FGFR3, PIR, ETNPPL, MYOM1, CPEB4, SYNC, PNPLA7, ATOH8, PEBP4, ZFYVE21, MRAS, PPFIA1, MID1, CSF1, LGI1, PLPP3, WDR17, MAGI2, GPC6, EFCAB6, USP54, DYNC2H1, LRRC49, PTPRZ1, CFAP221, ACACB, JAKMIP2, PACRG, LRGUK, WDR45, IQCK, FSTL3, PDLIM5, CCDC144A, ECT2L, IRS2, RHOBTB3, HIP1R, MLF1, DENND5B, SLC7A2, CSGALNACT1, RIC8B, RAB11A, SHB, SLC9C2, GRK4, CHKA, PLSCR4, NTRK3, RUBCN, CEP126, MFSD2A, IL1R1, OTUD7B, MAST4, BBS2, NFIA, ACTN2, NNMT, CDH10, DPY19L3, ITPKC, FSIP2, APCDD1, MSRB3, IFT88, GDA, ECHDC2, C16orf89, BCR, RNF217, MAT2A, CAPN2, NT5C2, OSBPL11, TCF7L2, ZNF516, PPM1K, GPR173, PKIG, ACSL3, C3orf70, ERBB4, ATN1, PTCD1, EXOC6B, MCC, SHC2, APLNR, MINDY4, CP, A2M, CCDC171, TSC22D2, TTC4, ITGB5, ARMH1, PLPP1, FBXO2, TTC8, GRIA1, PLCD3, TOB2, PLPP4, ROR1, RGS11, NLGN4X, MMP28, FOXG1, GNG12, P2RY14, ITGA5, ANK2, SMOX, ITGAV, MAP3K14, SLC24A1, CAMK2B, NPNT, SAT1, TCF7L1, DMWD, C2orf72, DLG2, MORN4, SPON1, NDRG4, CXCL14, GLUD1, OSMR, MGST1, ANO5, ANKFN1, LMO2, FADS1, TTC28, TGFB2, DHX32, ATP13A3, PAQR8, NRCAM, CTDSPL, PLCH1, PPP4R4, MAPK10, LGR4, AVIL, CRMP1, TMEM132B, ACSS3, PALM, LAMC1, ZMAT1, THBS4, SLC25A29, OGFOD1, FLNA, SRPX2, TTC21A, ANO8, CEP164, STK32A, FUT9, RIC3, TMBIM1, TJP2, PLCD1, DEPP1, SMARCA1, CLIP2, EPB41L4A, MPDZ, RABGEF1, ALG14, VAT1L, TLE1, LAMA1, METRN, SPOP, GLI3, C1orf21, CMTM4, MYBPC1, WDFY3, AMZ2, PPFIA2, RIMKLB, VCAN, SLCO1C1, KLKB1, CDIP1, F3, PITPNM2, URB1, CFAP43, PRDM16, ADD3, CAMTA1, KIAA1958, FAM227A, CDH23, CHST6, DGKG, SPAG9, NR4A1, RASGEF1B, ENO1, RIPK2, SRGAP3, NR3C2, EHHADH, CKB, C14orf132, LRP6, CDK2AP1, SLC12A4, SLC35F1, TUBB2B, CPNE4, BCAT2, ID3, CALN1, UBC, GPR37L1, SPAG16, PAPPA2, HS3ST3A1, WFS1, SMAD6, GAP43, PAPPA, CALM2, TMEM184B, SPATA17, TLR4, FAM135A, PBXIP1, C19orf18, CEP70, APOE, CLU, STOM, CAMSAP2, TAGLN, ASAP3, PGCKA1, NRXN1, SFTPD, DDR2, COL4A6, CADM3, FREM1, REV3L, ATP10B, MALRD1, PLXNA2, RGS6, CERS1, ZBBX, FSTL1, BMP2K, DNAJB1, KATNAL2, PRICKLE2, TMEM41B, PIPOX, KBTBD12, TUBB3, PKD1, TMEM220, TNRC6A, STOX1, RRAS2, ENAH, ICA1L, SMO, SMAD9, KALRN, TRAK1, MAP4K4, NADK2, CPE, PLA2G12A, WWTR1, LDLR, FGFR1, MGLL, KCNMB2, HYDIN, SOCS3, RASGEF1A, CLIC4, NTN1, ADGRB3, DCBLD2, SLCO3A1, CSDC2, NTRK2, PTPRF, CDC14B, FOSB, ARHGEF11, SOX6, NCS1, EPM2A, CD44, MEGF9, CHI3L2, PDPN, MAOA, AEBP1, LMO3, P3H2, THSD7A, PHLPP2, AQP1, GPR135, ARHGEF17, SRF, MSI1, RAB4A, B3GALT5, HS6ST1, PLA2G5, DOCK3, TGFBR3, CAMK2G, KIAA0319, CSPP1, HOMER2, SLC25A33, CDS1, DRC8
Column: 401_2024_2719_MOESM2_ESM.xlsx-Supplementary_table_5-Unnamed_35

Paper: PMC10973076 (part 2 of 6)
